Paper: PMC2768991
Source: Rummagene, which extracts columns of genes from supplementary tables. Genes are given as human symbols even where the study used another organism, and not in the table's order.

Column: gm84.nxml--Gene
Caption: pathophysiology of osteoporosis so that effective treatment can be achieved. As shown in Table **1**  List of the most prominent genes associated with osteoporosis phenotypes confirmed by multiple study designsLRP5SOSTsFRP4ALOX 12/15BMP2VDRESR1/ESR2STAT1Col1A1
Genes (5): LRP5, SOST, VDR, BMP2, STAT1
